Paper: PMC7608690
Source: Rummagene, which extracts columns of genes from supplementary tables. Genes are given as human symbols even where the study used another organism, and not in the table's order.

Column: 41525_2020_Article_155.nxml--Locus_Loci
Caption: that utilized current genetic disease databases and current variant detection and interpretation methods (Table 4)2**5**  23 examples of genetic diseases associated with infant mortality that have published, effective treatment guidelinesJAG1FASLGPKHD1TAZSCN5A, GPD1LLMNASLC25A20CYBBRYR1CPT2SCN2AETFDHPRF1, STXBP2IL10RATRMUMUTOTCTCIRG1GAAPDHA1SMN1CACNA1CTSC2
Genes (20): CACNA1C CPT2 CYBB ETFDH FASLG GAA IL10RA JAG1 LMNA MMUT OTC PDHA1 PKHD1 RYR1 SCN2A SLC25A20 SMN1 TCIRG1 TRMU TSC2
